Paper: PMC13807851
Gene lists read by software from the paper's tables and supplementary files (Rummagene). Names were converted to human gene symbols, whatever the organism studied; row order is not kept.

Column: v1.xml-Table_1-Comp_1
Genes (5): C6, C7, CD1A, CD1D, DIO2
